Gene lists read by software from the paper's tables and supplementary files (Rummagene). Names were converted to human gene symbols, whatever the organism studied; row order is not kept.

Genes (130): ACTR3, ADAM19, ANTXR2, ANXA1, APOBEC3C, APOBEC3G, ARF4, ARF6, ARPP19, ATP2A2, ATXN7, B4GALT5, BATF, BHLHE40, CACYBP, CCR1, CCR5, CCR7, CD63, CDC25B, CKLF, CLIC1, CMTM6, COX8A, CSF1, CTLA4, CTSB, CTSC, CXCR6, DDIT4, DGKA, DNPH1, DUSP4, EFHD2, ENTPD1, ERI1, ETV7, FCMR, FKBP1A, FLT3LG, FOXP1, FURIN, GALNT1, GIMAP1, GIMAP7, GNG5, GPR155, GZMA, GZMB, HCST, HLA-DMA, HLA-DPA1, HLA-DPB1, HLA-DQA1, HLA-DQB1, HLA-DQB2, HLA-DRA, HLA-DRB1, HLA-DRB5, HNRNPLL, HSP90B1, HSPB1, ID2, IL2RB, IL7R, ISG20, ITGA4, ITM2A, KLF2, KLF3, LAG3, LEF1, LGALS1, LITAF, LMNA, LMO4, MAF, MAL, MAP3K1, MAPRE2, MBD2, MICAL2, MT2A, MX2, MYO7A, NAMPT, NDFIP2, NDUFV2, NLRC5, NOTCH2, PDCD1, PGAM1, PGK1, PHLDA1, PHTF2, PIK3IP1, PRDM8, PRKCB, PSMB3, PTMS, PTPRJ, RAB11A, RAP1B, RASA3, RASGRP2, RBPJ, SEL1L3, SIPA1L1, SLC27A2, SMCHD1, SOD2, SORL1, SYT11, TANK, TCF7, TIMP1, TMEM123, TNFRSF18, TPI1, TRPS1, TSPAN13, TXN, TXNIP, TYMP, USP33, VCP, VDR, ZBED2, ZFP36L2, ZNRF1
Column: CTI2-11-e1420-s002.xlsx-Cluster_1_genes-Differential_expressed_genes_for_cluster_1_Tregs_comparing_all_four_JIA_SF_Treg_clusters_amongst_each_other_sorted_on_P-adjusted_value_P-adj_value
Caption: The largest cluster (37.24%), cluster **1**  Supplementary table 1  Click here for additional data file

Genes (30): ANTXR2, ARID5B, CARD16, CCR7, CDC25B, CORO1A, CRADD, CTLA4, CXCR6, GBP2, GIMAP7, GPR171, HLA-DRB1, IKZF2, IL12RB2, ITGB7, LAYN, LEF1, MAF, MYC, NETO2, PHACTR2, PHTF2, PXN, SAT1, SH3BP1, SLC16A1, TBC1D4, TIGIT, UGP2
Column: CTI2-11-e1420-s002.xlsx-Cluster_2_genes-Differential_expressed_genes_for_cluster_2_Tregs_comparing_all_four_JIA_SF_Treg_clusters_amongst_each_other_sorted_on_P-adjusted_value_P-adj_value
Caption: The largest cluster (37.24%), cluster **1**  Supplementary table 1  Click here for additional data file

Genes (98): ABRACL, ACTR3, ANXA2, ANXA6, APOBEC3C, APOBEC3G, ARID5B, ARPC5, ARRB2, ATP2A2, ATP5MC3, C12orf75, CALR, CANX, CAPZB, CCND2, CCR1, CCR5, CCT5, CD63, CD70, CLIC1, CORO1A, COTL1, CXCR3, DUSP4, EFHD2, ESYT1, FCMR, FKBP1A, FLNA, GNG2, GNG5, GPI, GSTO1, GZMA, HCST, HERC5, HLA-DQA1, HLA-DQB1, HLA-DRA, HNRNPAB, HSPA5, HSPB1, HSPD1, IL7R, ITGB2, JPT1, LDHA, LEF1, LGALS1, LMNA, MAPKAPK3, MEGF6, MKI67, MSN, MT2A, NCR3, NDUFS6, ODF2L, PCNA, PGAM1, PGK1, PHLDA1, PPA1, PRDX1, PSMA7, PSMB3, PSMB6, PTMS, PTPN7, PTTG1, RBM3, RBPJ, SH2D2A, SLC25A5, SLC27A2, SLC7A5, SMCHD1, TBCB, TFDP1, TMEM212, TNFRSF18, TNFRSF8, TPI1, TPM4, TRIM22, TUBA1B, TXN, TXNDC17, TXNIP, TYMP, USP33, VASP, VCP, WDR1, YWHAQ, ZFP36L2
Column: CTI2-11-e1420-s002.xlsx-Cluster_3_genes-Differential_expressed_genes_for_cluster_3_Tregs_comparing_all_four_JIA_SF_Treg_clusters_amongst_each_other_sorted_on_P-adjusted_value_P-adj_value
Caption: The largest cluster (37.24%), cluster **1**  Supplementary table 1  Click here for additional data file

Genes (112): ADAM19, ADGRG1, AHI1, ALOX5AP, ANAPC16, ANXA1, ARL3, BCAT1, BHLHE40, BTG1, CAMK1, CCL4, CCL5, CCR2, CD109, CD27, CD40LG, CD6, CLIC5, COL6A3, COL9A2, CORO1C, CRIM1, CTSH, CTSL, CXCL13, D2HGDH, DAPK2, DGKA, DUSP5, F2R, FABP5, FCMR, FKBP5, FOXP3, FURIN, GADD45G, GALNT2, GFI1, GNG4, GNLY, GPR155, GPR171, GZMB, HAVCR2, HPGD, ID2, IFNG, IKZF2, IL10RA, IL2RA, IRAG2, ISG20, ITM2A, JUN, KLF2, KLF3, KLRB1, LAG3, LMO4, LTB, MYO7A, NDFIP2, NELL2, NFKBIA, NMB, NOTCH2, NR3C1, NUCB2, PCNX2, PDCD1, PDCD4, PDE4D, PLAAT3, PTMS, PTPN13, RAB27A, RASA3, RBMS1, RBPJ, RFLNB, RTKN2, RUNX2, SELL, SEPTIN8, SETD1B, SFMBT2, SIPA1L1, SMCHD1, SNX18, SORL1, STK17A, STOM, SYNE2, SYTL2, TARP, TBC1D4, TBXAS1, TGFBR3, TNFSF8, TRAT1, TRIM8, TRPS1, TSPAN2, TTN, UCP3, UGP2, VDR, XBP1, ZBED2, ZEB2, ZNRF1
Column: CTI2-11-e1420-s002.xlsx-Cluster_4_genes-Differential_expressed_genes_for_cluster_4_Tregs_comparing_all_four_JIA_SF_Treg_clusters_amongst_each_other_sorted_on_P-adjusted_value_P-adj_value
Caption: The largest cluster (37.24%), cluster **1**  Supplementary table 1  Click here for additional data file

Paper: PMC9525321
